Paper: PMC3351393
Source: Rummagene, which extracts columns of genes from supplementary tables. Genes are given as human symbols even where the study used another organism, and not in the table's order.

Column: pone.0037055.s003.pdf-0-Gene_Symbol
Caption: cultured in suspension for 3 or 14 days to study their genome-wide mRNA expression. **Tables S1**  Full table of Ngn3-activated genes in suspension cultured human duct cells. 198 non-redundant transcripts are induced ≥1.5-fold (LBC, unpaired P<0.05, n = 3) at 3 and/or 14 dpt (140 transcripts on HG133A and 58 on HG133B array). * P<0.05, n = 3; right panel indicates array subtype (HG133A or B) and probe set ID. For transcripts represented on HG133A, the gene cluster (cluster A, B, C or miscellaneous, MISC) in Figure 1 is indicated in last column.(PDF)  Click here for additional data file
Genes (29): SIM1, S100A1, PHC2, ISL1, MLLT11, NKX2-2, NEUROD1, NHLH2, PAX6, APBA2, FOXA2, OLFML2B, GDAP1, BACE1, INSM1, NHLH1, STMN2, TSPAN7, EYA2, SERPINI1, TSPAN5, PCP4, NEUROG1, MT3, PAX4, APLP1, NPTX1, NEUROG3, NLGN1

Column: pone.0037055.s003.pdf-1-Unnamed_0
Genes (6): TGFB1, HES6, LFNG, NOMO2, DLL1, SOSTDC1

Column: pone.0037055.s003.pdf-2-CPE
Genes (41): RET, SCG3, GNAS, RTN2, IGFBPL1, PPP1R1A, CHGA, SYT4, CADPS, SCG5, SYT11, HRH1, SCGN, KCNF1, PCSK2, NBEA, SYP, KCNH2, CAMK2B, CPLX1, SYNGR3, RUNDC3A, SCG2, SST, TAC3, HPCA, ADCY2, ADRA1A, ECEL1, SNAP25, CPNE5, PPP1R3C, ENPP2, CHGB, SV2A, PCSK1, CABP7, EFHD2, SYT13, SCN1B, RAB26

Column: pone.0037055.s003.pdf-3-GNG2
Genes (38): APOBEC2, CLGN, CUL3, KCTD12, MSI2, BEX1, NLRP1, RCHY1, RRAD, RUNX1T1, SOX2, PRKCE, RNF144B, BPY2, HSPA2, SSTR2, PTBP2, MAP3K4, TNK2, USP18, ERO1B, KLF8, CDKN1C, ST18, TBPL1, HIC2, ETV1, BTBD3, EXOSC4, RAPGEFL1, DNAJC12, FEV, PLCXD3, GPX3, TIAM1, ZNF93, RASGRP1, HMGB3

Column: pone.0037055.s003.pdf-4-SKD3
Genes (36): ACOT7, PCDHB10, GCH1, NID1, KRTAP9-9, KRTAP4-1, SCD, SLC6A3, MUC16, QPCT, NALF2, TCN2, TPH1, KRT15, RBP4, PGA5, OGDHL, ABCG1, NYX, ARHGAP22, SLC18A1, TRO, ALOX5, GCK, CRYBA2, ELAPOR1, SCARB1, UCP2, CELA3A, SFTPA2, SPTBN4, ATP2A3, PDZK1, PGAP1, CDH22, KRTAP9-4

Column: pone.0037055.s003.pdf-5-TCL6
Genes (8): PLAC8, SUSD2, SIPA1L1, ECRG4, PCNX2, SDAD1, SBSPON, CD99L2

Column: pone.0037055.pdf-6-Unnamed_0
Genes (25): BPY2, CUL3, HIC2, SYT11, ST18, CPNE5, KCNF1, BEX1, SYT4, NLRP1, CABP7, CAMK2B, ZNF93, SOX2, SV2A, ETV1, FEV, SYP, CPLX1, BTBD3, SCN1B, SYT13, HMGB3, SYNGR3, RUNDC3A

Column: pone.0037055.s004.pdf-1-PTGER1
Caption: for 3 or 14 days to study their genome-wide mRNA expression. Tables S1 and **S2**  Full table of Ngn3-suppressed genes in suspension cultured human duct cells. 83 transcripts are suppressed ≥1.5-fold (LBC, unpaired P<0.05, n = 3) at 3 and/or 14 dpt (48 transcripts on HG133A and 35 on HG133B array). *P<0.05, n = 3; right panel indicates array subtype (HG133A or B) and probe set ID.(PDF)  Click here for additional data file
Genes (15): BLOC1S3, UPK1B, SLC46A2, HSPA6, RARRES2, ERGIC3, CFLAR, SQSTM1, FBXW10B, MUC1, INF2, MDN1, NCF1, KATNB1, KLHL1
